Paper: PMC8226811
Gene lists read by software from the paper's tables and supplementary files (Rummagene). Names were converted to human gene symbols, whatever the organism studied; row order is not kept.

Column: bioengineering-08-00075.nxml--Surface_Antigen
Caption: fibrin glue cells. Cells of both groups have a similar set of surface markers (**Table 1**)  Immunophenotype of DPSC embedded in fibrin glue and grown in standard conditionsCD90CD105CD44CD73CD45CD34CD14CD117HLA-DR
Genes (7): CD14, CD34, CD44, KIT, NT5E, PTPRC, THY1
